Paper: PMC10556222
Gene lists read by software from the paper's tables and supplementary files (Rummagene). Names were converted to human gene symbols, whatever the organism studied; row order is not kept.

Column: mmc1.pdf-1-STAT3; mmc2.pdf-9-STAT3
Genes (31): BATF, BCL6, CD160, CD226, CD244, CD7, CTLA4, DDIT3, EOMES, FOXO1, FOXP1, FOXP3, ID3, IFI16, IKZF4, IRF4, KLF2, KLRG1, LAG3, LEF1, NFATC1, PDCD1, PRDM1, RBPJ, TBX21, TCF7, TIGIT, TNFRSF9, TOX, VDR, ZBED2

Column: mmc1.pdf-2-CREM; mmc2.pdf-10-CREM
Genes (13): BCL6, DDIT3, EOMES, FOXO1, FOXP1, IFI16, NFATC1, PRDM1, RBPJ, STAT3, TBX21, TCF7, TOX
